Paper: PMC11144342
Gene lists read by software from the paper's tables and supplementary files (Rummagene). Names were converted to human gene symbols, whatever the organism studied; row order is not kept.

Column: 40104_2024_1029_MOESM1_ESM.docx-0-Protein_name
Genes (10): ALDOA, CDH2, CLIC2, FASN, GPRC5B, LDHA, MINK1, NRP1, PSMB7, SERPINE2

Column: 40104_2024_1029_MOESM1_ESM.docx-1-Protein_name
Genes (10): API5, APOH, CCN2, DBT, DCTN6, FXYD6, PFKFB2, PIN1, SUMO1, TMT1A
